Paper: PMC6985164 (part 1 of 2)
Source: Rummagene, which extracts columns of genes from supplementary tables. Genes are given as human symbols even where the study used another organism, and not in the table's order.

Column: 41598_2020_58290_MOESM4_ESM.xlsx-Biomarker_Gene_sets-mRNA
Caption: Supplementary File 3
Genes (47): SLC25A25, CCDC7, POLR3E, RILPL1, ADAMTS7, NLGN2, SAMD4A, PIWIL1, PTPN18, P4HA3, HACL1, ARSI, TCF7L1, GATM, RAC3, KLC4, MMD, ZBTB7B, DLG3, CAVIN1, MMP14, PHOSPHO2, PLEKHA6, PDCD4, MTFMT, PTPRN2, XYLT2, ACSS1, RFLNB, ARHGEF11, DNAH2, MEIS3, SLTM, HHIPL1, NSMCE4A, RFX5, NCKAP5L, ITGA5, DLGAP2, CLYBL, TRMT2B, PCBD2, IFT88, COG7, PLA2G5, CRYGN, GAA

Column: 41598_2020_58290_MOESM4_ESM.xlsx-Biomarker_Gene_sets-protein
Caption: Supplementary File 3
Genes (12): COG3, COL6A1, WWTR1, RAB25, ETS1, TSC1, CTNNB1, MRE11, EEF2K, YWHAB, CDH1, MTOR

Column: 41598_2020_58290_MOESM4_ESM.xlsx-Biomarker_Gene_sets-Methylation
Caption: Supplementary File 3
Genes (48): NEBL, SPI1, SPATC1, EMP1, IL10, WWP2, ARPC1B, ESPNL, PIP4K2A, GOT1, SLC10A2, WDFY1, DENND11, FMNL1, ACO2, TREM1, MAML3, LRP12, AGFG2, DOK3, DHRS7B, PTBP1, SLC29A3, TRAP1, PNLIPRP1, APBA2, LHPP, NTNG1, NAGK, PGAP4, GNAI2, HYAL4, PLA2G10, PEX26, FGA, EPB41L4B, FGF11, CAV1, OSTF1, ENTPD8, DISP1, CABCOCO1, CNNM2, SEPTIN11, TENM4, NAA60, CDH2, INSR

Column: 41598_2020_58290_MOESM3_ESM.xlsx-mRNA-Hugo_Symbol
Caption: Supplementary File 2
Genes (1889): PDLIM4, PGF, APOC3, WNT7B, MCRIP2, MCU, MID1IP1, HCAR3, TTBK1, KLF2, ITGB3, PHGR1, PTH2R, TESK1, AQP12A, FOSB, GPR12, CSRP3, DSC3, PMP22, FDCSP, PTX3, SLC9A3, EEF1A2, RASEF, RGCC, LPAR1, G0S2, RPL10L, SOX14, FGD1, RAB31, ARHGAP29, TCF4, VCAN, GYS2, CD93, SHH, FPR2, SSC5D, FERMT1, FABP4, RUNX2, NKD2, TUBA1A, IGF1R, DEFA6, PAQR7, NNMT, IGFL3, COL3A1, MAGEA12, GSTA1, CES3, KCNMB4, ARFGEF3, EMILIN1, SNAI2, SYNPO2, CYSTM1, LIPF, PCNX2, FCGR3A, DUSP9, KCNE4, LZTS1, CD177, BTNL8, PPFIBP1, NR0B2, TAGLN, BCAR3, FOXE1, P4HA3, LRFN2, FSCN1, ADAMTS2, RTL8B, CALHM2, AADAC, SEMG1, FGF3, CCN1, SAMD4A, KIF19, ERICH5, FAIM2, SLC39A6, PRAP1, BGN, CDH26, TMED6, GAL3ST2, AVPR2, C1QTNF8, ICAM5, PDE10A, MET, VSIG4, AQP10, ASPHD2, PIP5K1B, IL13RA2, ALCAM, LPIN1, DIRAS2, TMPRSS2, SULT2A1, MAGEA2, GUCA1A, SLCO6A1, GLIS2, SP8, MFSD6L, PGAP3, CRLF1, SCHIP1, RFLNB, CAPN6, RHBDF2, IP6K3, ENAM, FZD9, ADD2, CELA2B, PFKFB4, CDK14, BPIFA1, PTPRN2, JCAD, ERP27, MYH7B, S1PR5, CITED2, COL7A1, MYH4, GLIPR2, SULT1E1, ANXA1, KRT81, HEXIM1, PAQR8, ANKK1, SORCS2, HACD3, ATP2A3, NR5A2, DNAH2, NXPE4, ANGPTL2, CAMSAP3, STMN4, CARD11, SLC14A1, ADAM12, LYPD3, ADAMTS5, COLEC12, CFTR, SPOCK1, TIMP3, CES2, SERPINB3, MEGF6, IBSP, GPX3, LHFPL3, ADAP1, ANXA6, NTNG1, CYP4B1, THRSP, NDRG2, TP63, MXD1, MAPK11, DACT1, KCNK1, SPON2, CEP170, AP1M2, NETO2, TUBAL3, CIDEC, TNFSF10, GPA33, CASP14, SLC7A11, PDX1, DDIT3, RETSAT, DACH1, COL8A1, CD72, ANO7, MROH5, SLITRK6, CCL24, CKMT1B, GATA6, MN1, STAP1, LGR4, COG2, SAA4, GRIN2A, EREG, ADIPOQ, SYTL5, PIGG, PLEKHA6, BTG2, CD52, CACNA1B, C1QC, IL33R, RGS20, NLRP13, SYNM, CTRL, NOX4, ELAPOR1, CLMP, AHCYL2, COL1A1, TPMT, PDE4C, MAT1A, OR7D2, CAVIN1, MSMB, ARL4C, H2BC12, ABL2, SCEL, KRT78, LAMB1, VGLL3, FOXA2, ERN2, ZFPM1, VASN, ALPI, UNC13C, PRUNE2, CTSE, SLC31A2, GPATCH4, TFAP2A, OLFML3, RPL3L, PLXNA1, GPR20, REPS2, RAC3, SGCD, ADAMTS7, AIG1, GJB4, UPP1, LRRC7, CFHR1, TGFB3, LDLR, GPR35, LRRC32, PRICKLE2, EDAR, MMP23B, SPOCK2, KRT14, GXYLT2, XIRP2, GPR153, DGKQ, UGT2B7, IL17REL, FPR3, ANKS4B, TAAR1, CCL8, NIN, GJB6, ST6GAL2, LEF1, PF4V1, PAX5, NTM, MXRA8, HID1, CAV1, SULF1, TEX11, FN1, PEG10, RAPGEFL1, SSX3, TSPAN9, SLC17A4, STMN3, DAZ3, ITGA3, TSPAN4, ANGPT2, TFF2, COMP, HPN, RNF144A, IDI1, CSF1, CD248, TSHZ3, CD79B, BRINP3, CREB3L3, SLC24A2, ARHGEF4, GAST, FABP2, SYNC, MMP8, FOXH1, PTPRC, SLC26A5, CCDC190, BTNL9, CIDEA, PITX1, ATP7B, PAX7, CREB3L1, MFRP, ASGR2, KRT23, GGT6, CXCR4, CTSV, CLRN3, GPT, PLOD1, ANOS1, SLCO1B3, TLX1, POF1B, ARHGEF25, ARHGAP26, GALNT15, FAT2, SQLE, PXDN, EBP, OPN3, PM20D1, JAK3, HLX, CLCA4, COL9A3, USH1C, MS4A8, CLIP4, GPT2, SLC18A1, SLA, CLEC5A, IL17RE, CCL18, FZD5, DEFA5, HES6, CLEC18B, SLC37A2, DDC, SPRR2E, SPON1, LEFTY1, SLC5A1, B3GNT7, TCL1A, RETREG1, IYD, S100A7A, TENM3, ATP10A, CHN2, CYP3A5, FCAMR, HNF4G, TLX3, SIPA1, PODNL1, CTSS, SEMA3F, IFNL3, TUFT1, GBA2, MYLK2, DES, GLIPR1, PCDH7, GHRL, LBP, CRCT1, ITIH2, PNLIP, EFNA5, GDF6, CGB1, RLBP1, COMTD1, THBS2, LDHD, GUCA2A, EPGN, GNB4, UPK1B, BEND4, ANG, XIRP1, RARRES2, GSTM4, SLC11A1, SNCAIP, SECTM1, CRP, BMAL2, MRAP2, GJC1, PLA2G4F, DAZ1, CCN5, RPL9, RAX2, HOXC12, MGST2, AZGP1, ENTPD8, NLGN2, STAB2, TBX10, OLFML2B, HP, NAB2, BCAS1, ACTL8, CD276, LYPD8, UNC5A, FGF11, S1PR3, PDCD1, CIDEB, CRACR2A, DSE, ROBO1, AOX1, CST4, VIPR1, BDH1, MSMP, CNN3, NPSR1, SLC1A1, UGT2B15, ZNF385A, ZNF750, SLAMF8, NOX1, REG3A, FNDC1, NPBWR1, TFF1, P3H4, SYT13, FBXW12, LOXL3, GALNT12, CLDN1, MAP1A, BNIP3, NXN, CASR, PPP1R12B, SPRR2A, ESM1, P3H3, LCE3D, ACKR3, EN1, GLT8D2, ADAMTSL4, GKN2, APOBEC1, KIRREL1, SYN2, KIF12, UMOD, SOX11, ONECUT2, PKD1L2, SLIT1, CSGALNACT1, HERC6, RAB27A, EXOC6, GAGE4, TMEM213, PGAP4, TTC13, BEND7, ARHGAP45, A4GNT, LCT, HHIPL1, EFNA3, FAM171A1, PPY, UGT1A6, PRDM16, CPS1, SLC45A3, SRRM4, KCNK5, BHLHE41, AOC1, NUAK1, ALPP, CACNG6, ESX1, SULT1C2, RBPJL, GP9, IGFALS, EPS8L3, DMBT1, OSBPL7, INHBA, ARHGAP23, ZNF556, KANK4, RHAG, FGL1, HYAL1, CCDC80, TRIML2, DEGS2, GRAMD1B, C5AR1, ITLN1, KLHL4, BPI, NRG4, KLF4, LRRC31, EPYC, UPB1, MAGED4B, NID1, LSP1, RAB23, ELF3, HLA-DQB2, CERCAM, PALM, LRRC17, TPPP3, GPR68, LIMD2, ZBTB7C, GABRP, DOP1B, PBLD, CXCL13, EPHA10, IL1A, ETS1, KCND2, PLEKHD1, SSPN, FAM3C, CDH22, CD1A, THY1, PLD5, ALPK2, DNAH11, HBE1, MRGPRF, AKAP7, PCSK1, ADH1C, ICAM1, TRPV6, ISLR, EDIL3, KCNH8, TSEN15, GAS1, LCP1, ADGRA2, SEMA3D, SPDYC, HNF4A, DEFB1, KIAA0040, REG3G, PLEKHG4B, PLA2G10, CD300A, TGFB2, MUC16, GJB1, SUSD2, CELA2A, PPP2R3A, CMTM7, FMO5, ARHGAP20, COL11A1, ZNF185, CR2, RCN3, RBP4, CAVIN3, PDIA2, TJP3, PNPLA5, BASP1, PRSS23, SERPINB2, NCR3LG1, RNF128, F12, TTC39A, LAMA5, ZNF57, FAM217A, CA9, IL16, KRT6B, PTGS2, FMNL3, WDR86, GAS2L2, NFATC1, ALDOB, LPCAT4, PTPRU, PTF1A, ANTXR1, CCL19, ZBTB38, FOXC2, PIK3C2G, PLOD2, PKD2, DQX1, AQP12B, BCAM, CEACAM5, TRPM8, SPRY2, MT1G, ADAMTS14, FMR1NB, CILP2, EFS, STC2, CELA3A, SDS, HCAR2, CRABP1, ODC1, SCIN, SMO, FGFBP1, EPHA8, RAI14, CALB2, P3H1, AIM2, SLC27A2, MARCO, FER1L6, ADAM19, B4GALNT2, ISM2, FCGBP, EFNA1, B4GALNT4, WNT11, FUT2, FCRL1, GDF15, C2, PCK2, SPINK1, XRCC4, HSPA6, NR1I2, CD109, CXCL2, ALDH1A3, SEMA3A, ANPEP, PARM1, EVL, CHI3L1, PLCB4, KRT5, HR, ASGR1, WDR3, ADTRP, A4GALT, CLEC4M, CALML4, BCL2A1, TOX2, MYH1, MTSS2, CPA1, DNAJB4, BCL2L14, TSPAN2, CRABP2, GJA1, MT4, MRAP, IL1R2, AKR1B10, ITGB2, CAPN9, COL1A2, SCARF2, MMP13, ISM1, APOL5, VIM, TNFRSF6B, ITGA5, ASIC2, NCF1, FZD7, RAB26, ID3, AEBP1, COPZ2, RNF17, IGF2BP2, INPP1, MYBPC1, MMP12, PAPLN, FBLN1, TNFRSF19, CELA3B, SH3PXD2B, ANXA13, SAA1, SLC7A10, MYF5, ATP8A1, HES4, CRISP3, MECOM, TNFRSF18, GALNT8, SCNN1G, UGT2A3, KLHL32, LRRC66, ST8SIA1, CEBPA, HBB, SLC1A6, EDEM3, HTRA1, KLHL23, CDH17, LGR5, TPRN, SH3PXD2A, LLGL1, WNT3A, TKTL1, ANKRD45, TUBB3, UAP1, CRB3, SLC25A25, IGSF1, TTC19, GPSM1, ARHGDIG, SELENBP1, COL6A6, DHRS2, GUCA1C, GCNT3, HCLS1, FAM221A, BHLHA15, TMEM38A, ITGB8, HBA1, CACNA1C, SEMA4G, ZNF469, BLNK, MYORG, NRG1, SPRR2G, KLC4, CDH2, SLC44A3, PRDM13, SST, ACER2, FAT3, TPSG1, ANGPTL4, CDC42EP5, PLCXD1, MFAP2, RASSF8, DLG4, MSRB3, IGF2BP1, CLIP3, PCDHGA3, NPY4R, RBFOX1, ANKRD40CL, AQP9, CAMK2A, WASF1, STAB1, CLEC11A, TMEM200B, GGT5, AMY2B, CDCA7, SPANXC, HOMER2, PRRX1, VRTN, SPARC, MAGEA6, FGF23, ANK3, SLC30A8, PI15, ABHD3, CD14, TRIM40, RNF183, DNPH1, SERPINA9, HTR3A, CNIH3, BPIFB1, VSIG2, ARL4D, CKMT1A, HOXC10, GRIN1, SLC45A4, CLSTN3, FERMT2, AMBP, PRR15, PDGFRL, ARSI, ALOX5AP, ALB, NOTUM, GABRA2, SPOCD1, SPIRE2, CTIF, MAGEC2, PTPRR, C1QTNF6, SUCLG2, NOSTRIN, CCKBR, SCGB2A1, KLK2, FHDC1, PPBP, MCF2, PPP1R18, CEL, SERPINF1, PNLIPRP2, TGFBI, AXDND1, SLC35D2, KRT13, WNT5A, CNNM1, CSMD2, SYNDIG1, ZSWIM7, FXYD2, TNFSF14, KLC3, MLC1, MFGE8, BNC2, LTBP2, TNMD, ABCA1, MEX3A, CSAG1, PRR15L, STK31, TRPA1, CBR1, SCGB1D2, PPFIA4, PLLP, FGF2, KCTD14, TFF3, COL15A1, SIM2, SFRP2, TRIM7, FNDC3B, CPA2, CTRB2, VWCE, SORD, FPR1, P2RX1, TNC, SEMA3C, MT1F, CD19, INS, RND3, CTRB1, WTIP, TMEM200A, INSL6, CXCL12, EVA1B, LOXL1, CPB2, VCAM1, SEMA5A, MYH10, FGF5, LOXL2, EMP1, UGT1A1, P2RX5, MYL2, FLRT3, ENO2, ARHGEF35, OVOL2, FBLN2, KCNA6, CAPNS2, DDX53, LEP, KLHL5, MMP14, TMEM47, ARHGEF39, LAPTM5, IL1R1, LGI1, CALHM5, CLEC1B, GAGE12D, PYGL, MAGED4, GCOM1, COL10A1, CXCL8, ERMN, PTGIS, SERPINE1, HTR7, AGR2, CD79A, PRSS33, ORM1, HSD17B2, IGLON5, TENM2, ABO, AKR7A3, LYZ, TMEM158, PRKD1, TMEM40, PIK3CD, CAPN5, CTSL, ACSM3, TIE1, LYPD2, HEPACAM2, NID2, FGR, DDR2, CLCA1, GAGE2A, OBP2B, MMP19, PLCH2, CHRM3, DPPA2, PGA5, COL22A1, GPX2, TMEM171, MUC17, GJB2, FCGR3B, NEB, SRPX2, PDGFC, TNFSF4, SNCG, CXCL5, GRTP1, P4HA1, C8G, MIEN1, ACY3, KCNE3, TRIM31, CDA, CEP72, PAIP2B, DUSP8, VSTM4, LRP12, PIWIL4, WIPF1, SLC39A5, COX6B2, ALDH1L2, EDNRA, BPIFB2, COL28A1, PANX2, CD53, GCNT1, SLFN5, ERICH3, CLPS, TMPRSS11D, SSX1, CARTPT, TREML2, GALNT9, AIFM3, MROH2B, NECTIN1, PHYH, ACSS2, ALDH1A1, UBE2E2, GATM, ZG16B, DCHS1, CHD1L, JAG2, HTR2C, SLC9A4, ISG15, PPFIBP2, MGST3, KRT74, CD37, SPINK4, TMC7, NPNT, STARD4, EVC, TGFB1, MYO1A, SYBU, RAP1GAP, F11, MAGEA3, HSD11B2, REEP6, PLEKHF1, CYP4F12, ASRGL1, DOC2A, MMD, LGR6, ADAM28, CDHR2, EVX1, TG, NOS1, UFC1, NKX2-1, UPK1A, SLC3A1, GALNT6, MYO1F, TMC8, CALU, KLK1, FOXJ1, SMURF2, SCGB1C1, KISS1, AICDA, ABCC8, PLEKHG2, HMCN1, CCL26, CAPN14, CHST3, SSH1, MYL1, DPYSL3, TMEM144, CCK, CYP2S1, CDX1, SHTN1, COL6A2, UNC13D, IHH, NFKBIZ, ADORA2B, MB, CA6, AOC3, TWIST1, HTR2B, APOA1, GSDMB, KCNK16, GJA8, MSR1, EDN3, NR3C2, SLC22A23, BCAT1, THEMIS2, PCDH20, TRIM50, NKX6-2, PGLYRP2, CDRT4, PRICKLE1, MUC21, FBN1, SLC43A1, ELOVL6, PCOLCE, REEP1, MID2, GSDMC, STXBP1, LRRC36, IQGAP2, ALKAL2, GLB1L2, MPC2, CA1, TMEM97, CYP24A1, AMOTL1, TRABD2A, AMY1A, PSAPL1, PASD1, CRYGN, STAC, PTHLH, GSTA2, LMCD1, GPD1L, GSPT2, CALML3, IGFL2, PRSS41, DGAT1, ZNF385D, RHCG, TTLL6, TACR2, FAP, MICAL2, SP7, LAT, CYP2C9, KCNF1, PRSS1, KIF26B, CDHR5, GPR87, ADAMTS4, MOB3A, MOGAT3, EPB41L4B, PLXND1, PDE1B, EFEMP1, RASSF6, TCEA3, MRAS, CSN3, CCL15, VPREB3, SIGLEC14, TOX3, ERO1B, SRGN, SMIM24, SFRP5, WNT5B, ARMC12, CITED1, SLC16A3, C6, TLN1, SYT8, CRACR2B, SULT1B1, SLC26A9, MME, GLI3, SLC30A2, ATP10B, BTBD6, CHAC1, LECT2, XK, WNK2, MMP17, DKK1, THBS1, SLIT3, HDHD3, SMAGP, SERPINI2, KRT15, RNASE4, DLK1, ACSS1, GSDMA, LRRC26, NFATC4, F2RL1, REG4, TIMP2, NEURL3, HHIPL2, CLPSL1, SLC19A3, ANXA10, TBX4, AKT3, EFEMP2, PRSS3, DRC1, CRISPLD2, GHRH, FIBIN, SPRR2B, ATOH1, NTSR1, CPZ, KCNH2, TNFAIP6, SMYD1, CYP4F11, CHRM1, F13B, RAB17, COL8A2, XAGE2, TMEM52B, FAM20A, CGB5, CRYAB, SCN2A, PAGE1, DCLK1, SLC2A5, PIK3AP1, ABAT, LAMA4, ATF3, NKX2-8, CDH13, GSDME, AXL, PCSK1N, SMPD3, SCGB3A1, CALN1, TUBA3C, HOXD13, CUZD1, TOM1L1, NCF2, ST6GALNAC1, CDH3, CCDC60, CEND1, TRPV2, ZBTB7B, GPC6, UPK3B, SLC5A3, RHOU, TAC1, TAF11, TUBB6, ARMCX2, SCGN, TACC2, SYDE1, UNC5C, CLDN2, ATP6V0A4, SYT6, TRIM2, KCNK3, PTGES, PHTF2, PADI1, PFN2, SERPINB7, SYTL2, RPP25, GAA, IAPP, MAP3K19, GFPT2, BANF2, ITGA11, CLIC4, KLK7, VIL1, CCDC107, FBXL7, RECQL, HSPA2, KLF12, WNT10A, MCHR1, PDCD4, PLPP4, SSTR1, UCN2, SLC39A13, COL5A1, FCRLA, CRACD, IL22RA1, FAM174B, SSX2, CTRC, CA4, GRB7, ROS1, BMP8A, ST6GALNAC5, MYOM1, CST5, SPI1, WDR38, VEGFC, SHD, TPD52, MT1M, ACP7, ROR2, GATA4, FAM3D, PIWIL1, ESPN, SLC2A3, MDFIC, CADPS, CDX2, DZIP1, CARMIL1, WNT2, RGS4, ZNF521, VIP, MAPK12, ZNF33B, MT1H, OLFML2A, COL6A3, LAIR2, MMP11, FOSL1, ANKRD1, MISP, NHERF4, PPARGC1A, TMTC4, ACE2, CYP2B6, SAMD5, B4GALNT1, ZNF532, GBE1, SEMA6B, TMEM98, ACTN2, RAB34, IL11, WWTR1, POSTN, FAM181A, LARP6, NRP2, L1CAM, MEIS2, MAOA, MEDAG, KLK6, NIBAN3, KCNJ16, MXRA5, TCF7L1, QKI, COL6A1, TNFRSF11A, MAGEA10, S100A1, AGT, UNC5CL, ASPN, CELSR1, COLGALT1, ABCC6, FGFR1, PDGFRA, HMGCR, ADAMTS12, TMEM45A, SLC7A4, IL20RB, GUCY2C, PNLIPRP1, PLK2, SLC60A1, F5, TM4SF5, FRMD6, CPNE2, CHST15, C1QTNF3, KCNJ12, NOTCH3, KRT17, WDR72, MAF, FARP2, SLC67A1, SACK1E, BLK, SPAG6, PRB2, IFNL1, DNAJB5, AGR3, MYOC, SCGB1A1, CPB1, TST, B3GALT5, KLK8, FBN3, APOA4, FMNL1, NEU4, KIAA1549L, LOXL4, CFH, GREM1, FADS3, MGAM2, SH3BP5, GPHA2, CSF3R, FRMPD2, MTARC1, AMIGO2, LRRC15, CACNG4, FCER2, FAM20C, ENTHD1, LGALS4, NEK3, CYP1B1, AQP8, TRPM5, CD163, CHST5, CTSK, CSAG3, BEAN1, MYO7B, CHGA, ADGRG2, FOXA3, ADGRG3, TMEM52, C2CD4B, SVOPL, DGAT2, SLAMF9, KRTAP5-5, BTBD17, LOX, CYP2C18, KRTDAP, HEG1, APOB, CRYL1, MUCL3, STARD10, SELENOP, INSL4, CAPN8, PLXDC2, CALCA, NELL1, THEM6, PLEKHO1, FKBP10, EPHA7, RALGPS1, CLDN18, TGFB1I1, CLEC2B, PCBD1, FGFR4, SPINK6, PCDHGA10, KLHDC7B, SGCE, IGF2, STMN1, CXCR5, ASL, MARCHF3, DPEP1, PTPN13, ANXA8, SLC16A9, NXPE1, SLC28A2, COLGALT2, ADGRB2, STRA8, ACTG2, KLK15, SLC5A8, VGLL1, BMX, HMOX1, HOXC11, DTX3, FCRL5, GPC5, PTK7, PLAT, ANLN, ANKUB1, SLC13A2, REP15, ERBB2, FUT6, CILP, TSPO2, ZBBX, REG1A, RGP1, HIBCH, FFAR2, IL1RAP, LMAN1, DMTN, RPS27, MRC2, UNC5B, LPAR5, ADSS1, DKK4, COL5A3, PLIN2, AMY2A, MMP2, CST6, IFNL2, BPNT1, MMP9, STARD3, TGM4, RAB3C, SLC43A3, BMP2, MOGAT2, BMP7, COL5A2, PPL, MCEMP1, CCNL2, CHST11, GSKIP, PLIN1, PMVK, KCNK10, DLK2, ACP5, TMEM45B, TEKT1, TLR2, MAGEA4, SIGLEC1, AMZ1, REG1B, COL11A2, GAD2, IGFBP2, CMBL, KCNJ11, MSC, FAM3B, BSPRY, S100A2, FRZB, EPHX2, ZFPM2, ABCA6, RGS5, SERPINH1, MELTF, S100A7, CCL13, PFKFB2, NETO1, DLGAP1, PLAU, PHLDB2, CCL21, TRIM15, PLEKHH1, RIMKLB, CD70, ATP2C2, ADH7, FFAR4, PTPRD, MUC2, GP2, AMOTL2, MEIS3, APBA2, LGALS1, BAIAP2L2, INHA, FZD1, CMTM3, FAM135A, HCRT, ALOX15B, TYROBP, DDHD2, AMN, TMEM63A, BNIP3L, CYP4F22, COQ8A, AKR1C2, MEP1A, NKX2-2, FABP6, ADGRL2, LHX1, ABHD17C, LTB, GSTO2, SAA2, FGF1, BBOX1, HAS3, ALPG, MTMR11, ATP13A4, TREM1, KALRN, NOXA1, CLEC2D, SIGLEC6, IGSF9, PIK3C2B, MS4A1, ZNF114, KLK12, TRARG1, MMRN1, GRIK2, SIX4, FOLH1, COXFA4L2, PLCE1, HKDC1, SLCO1B1, MYEOV, SPHK1, PLIN4, CCDC8, FCER1G, FHOD3, CIB4, SLC5A5, TYMP, PLA2G5, IL20, ETNK2, SLC4A4, MARVELD1, COL12A1, SCAMP5, CHIT1, CORO1A, OTC, LY6D, NPW, WNK4, OSCAR, SPSB1, STXBP6, PDLIM3, RIPK3, DMRT3, INSIG1, SERPINB13, SNED1, GPR176, NGFR, ITGAX, CTHRC1, BIRC3, BICD2, GRIN3B, GNMT, CX3CL1, CYP27C1, BEX1, PTPRCAP, ADORA1, MS4A15, NUMBL, TMEM132A, TANC2, NEUROG3, ENPP7, TRIO, SLC6A20, NXPH4, DDX60, SACK1A, TNFAIP2, FAM177B, HES2, ARSL, DIO2, HOMER3, HLA-DQA2, LIMS2, PIGR, ADRA2A, MFAP5, CD22, ZEB2, IGDCC4, HPR, CREB3, FBP1, CXCL14, HMGA2, CCND2, PLXNA2, SLC9A2, ALDH3A1, ADIPOR2, DCAF8L1, SYCN, SPRR3, NUP210L, NPC1L1, CA2, MYO5A, SMOC1, OLFM4, IMPA2, STC1, PLA2G1B, IKBIP, ANKRD30B, MAFB, MLXIPL, FCGR2A, CLXN, GMDS, DLC1, ITPRIP, CHN1, TLDC2, TNFSF13, FGF19, FCGR2B, AREG, RAB3IL1, NCCRP1, DENND5A, PDPN, PLAG1, AKAP1, BMP1, C2CD5, ARHGAP4, LIPK, PLAC8, CHP2, SOX4, RUSC2, RGS7, VSIG1, TGFBR3, CPXM1, DYSF, LHX5, LGALS2, NAA11, A1CF, DMRTA2, IGSF9B, GABRB3, PPP2R5A, CDH16, MAGEB1, CP, TDRD1, VAX1, SPX, CGB2, SLC28A3, NT5E, GALR2, MDM2, XBP1, GATA5, CCN4, MMP15, HK3, PRB1, BACH2, CDH11, ANK1, VTN, RDX, TNNI2, EMP3, DCBLD2, NCKAP5L, NEURL1, WT1, RTL1, FBXO32, AFG3L2, FAM171A2

Column: 41598_2020_58290_MOESM3_ESM.xlsx-mRNA_Up_in_SNF_Subtype1-Hugo_Symbol
Caption: Supplementary File 2
Genes (459): CREB3L3, SMPD3, PLA2G4F, HOXC11, PSAPL1, GALNT8, LHFPL3, PIP5K1B, FAM177B, PIK3C2G, MUC17, GABRA2, NOS1, LEFTY1, FABP2, MYH4, SYNM, NR1I2, SMYD1, FFAR4, SPAG6, MT1G, F13B, PRSS41, S100A7, TDRD1, LRFN2, PLD5, BHLHA15, ANXA13, UGT2B7, DLGAP1, VIPR1, LRRC31, B4GALNT2, PDX1, TAC1, PRSS33, LECT2, SYT6, PHGR1, GPR20, MUC2, F11, SPDYC, SLC19A3, IL20, FZD9, CELA2B, GRIN1, APOBEC1, LCE3D, CRABP1, NXPE1, HTR3A, CLRN3, PGA5, GKN2, GAD2, MS4A8, PCSK1N, AKR1B10, STAB2, STK31, NOX1, HCRT, SCGB3A1, TUBA3C, KLK1, BANF2, KLK12, BRINP3, CCKBR, MYOC, FABP6, S100A1, TEX11, TRPA1, REG4, HOXD13, ALB, CALML3, BEX1, PNLIPRP1, SPRR2B, XK, GSDMA, CTRB1, CHAC1, TACR2, RNF17, REG3A, SCGB2A1, MAGEA3, NKX6-2, REG3G, SLC30A2, KRTAP5-5, CSAG1, DEFA5, CALN1, CHP2, ENAM, AXDND1, SERPINI2, TM4SF5, DES, NEB, DAZ3, KCNK3, TLX1, GATA5, MROH5, ASIC2, CDH22, CACNG6, WNK4, LHX1, SLC14A1, CEND1, S100A7A, SPX, SSX1, DPPA2, TUBAL3, NPY4R, ACER2, FBXW12, SPRR2E, SLC26A5, TBX10, GHRH, UPB1, FCGBP, CA4, GHRL, CES3, PAX7, TRIM50, KLHL32, C2CD4B, CADPS, SYN2, INSL4, IL1R2, CCL15, REP15, PAQR8, GDF15, ANO7, CRISP3, EVX1, AQP10, RAB3C, MYO7B, DDX53, NXPE4, AMY1A, SCGB1C1, C1QTNF8, CRACR2A, INHA, APOC3, GAGE2A, MAGEA2, UGT2A3, BMX, TBX4, UNC13C, AIFM3, BPIFB2, SPRR2G, HBE1, TRIM40, KRTDAP, PPY, ATP13A4, CLCA1, CSAG3, COL28A1, GNMT, SULT2A1, MAGEA12, IHH, NHERF4, ALPP, UMOD, EDN3, CYP3A5, GYS2, PTF1A, LCT, IGF2, PDIA2, IL17REL, AMY2B, ATP2A3, CA6, ENTPD8, SLC28A2, HPR, GJA8, EPHA8, HOXC12, ANKRD30B, AQP12B, HEPACAM2, GP9, COLGALT2, RPL3L, SSX3, GAGE12D, SLC26A9, GUCA1C, PRSS1, TFF1, RBPJL, RGS7, CEL, IQGAP2, PIWIL1, FGL1, GPHA2, HBA1, CLPSL1, GUCA2A, TPSG1, SRRM4, GSTA2, CELA3B, BEND4, NPSR1, FOXH1, FOLH1, ATOH1, GP2, SCGB1D2, NEUROG3, ANKS4B, ALPI, PNLIPRP2, GRIN2A, SLC6A20, SLC17A4, APOA1, KCNK10, FOXA2, KIF19, FER1L6, SPINK4, FFAR2, SHD, TKTL1, SLC9A4, LRRC7, MYH1, NR0B2, BTBD17, CCK, ENPP7, ITLN1, ANKRD40CL, PTPRN2, ALDH3A1, REG1B, PAGE1, CTRB2, KCNA6, SCN2A, NPW, PLA2G10, ADTRP, PLEKHD1, CELA2A, DQX1, RBP4, LGR6, UPK1A, CITED1, TSPO2, B3GNT7, ACTL8, EPHA7, DLK1, HTR2B, MGAM2, CDH16, NKX2-2, MYLK2, DDC, MAT1A, PCSK1, RPL10L, XAGE2, KCNK16, MAGEC2, CELA3A, MYO1A, CLPS, CHST5, CTRC, RBFOX1, GSTA1, CHRM1, ALPG, GAGE4, RAX2, SLC16A9, ACE2, LRRC66, A4GNT, AQP8, FMR1NB, LRRC26, MOGAT3, VRTN, TTLL6, DKK4, CUZD1, MID2, GAST, NCR3LG1, TFF3, SLC39A5, TRPM5, BPIFA1, DEGS2, CNNM1, WNT11, DEFA6, CIB4, CYP2B6, NOTUM, SLIT1, HP, HR, DAZ1, GPA33, DNAH2, LRRC36, P2RX1, LGI1, GATM, MS4A15, SLC3A1, LYPD8, MAGEA4, SULT1E1, CCDC60, ZNF556, ALKAL2, LAIR2, STRA8, MAGEA10, ELAPOR1, CARTPT, CPA1, MT1H, CAPN9, TMEM52, IGFALS, PPBP, SEMG1, PM20D1, PCDH20, SULT1C2, SP7, PDE4C, CLDN18, SLC18A1, DCAF8L1, TTBK1, SSX2, SYCN, MAGEB1, TMED6, FAIM2, F5, CHRM3, VIP, RLBP1, CCL24, MSMB, NAA11, CDH17, PLA2G1B, ACSM3, TLDC2, APOA4, ARHGDIG, SLC13A2, GAL3ST2, DIRAS2, NELL1, ESX1, SLC27A2, ANKRD45, SPINK6, PTH2R, SYTL5, REG1A, VSIG1, FGF3, SLC5A8, OLFM4, SLC5A1, LGALS2, OR7D2, MOGAT2, CTRL, CPA2, ERP27, ANXA10, A1CF, MEP1A, FMO5, ABCC6, KCNJ11, CAPN8, NR5A2, ORM1, STMN4, DACH1, NEURL1, KLK15, SLC4A4, MT4, GUCY2C, MYH7B, SAMD5, HHIPL2, SCNN1G, FAM217A, NRG4, NEU4, CPB1, PASD1, CDX1, PRSS3, TAAR1, SLC9A3, TFF2, OTC, BTNL8, GPC5, CPS1, KCNF1, FAM3D, MAGEA6, AMY2A, COL11A2, CRCT1, IMPA2, TLX3, PLCB4, PNLIP, CACNA1B, AQP12A, SMIM24
